Paper: PMC11539591
Gene lists read by software from the paper's tables and supplementary files (Rummagene). Names were converted to human gene symbols, whatever the organism studied; row order is not kept.

Column: mmc1.pdf-1-Primer_sequence
Genes (8): CCL2, GAPDH, IL6, MYZAP, PKP2, SCN5A, TLR2, TLR4
